Source: Rummagene, which extracts columns of genes from supplementary tables. Genes are given as human symbols even where the study used another organism, and not in the table's order.

Genes (15): FGFR1, CDC45, NECTIN1, CTNND1, PAX7, FAABTP, ESR1, GRHL3, LRP6, SOX9, MYC, COL11A1, SIX1, TBX1, ARID5B
Column: 8790531.f1.docx-0-ABCA12
Caption: Supplementary Table S1. Causative/potential causative genes related to NSCL/P  Click here for additional data file

Genes (15): SPECC1L, TBX22, COL11A2, LRP8, ESRP2, GSC, BHMT, PAX9, CDH1, FGFR2, SIX3, RAD54B, TP63, MYH9, GJA1
Column: 8790531.f1.docx-0-ACACB
Caption: Supplementary Table S1. Causative/potential causative genes related to NSCL/P  Click here for additional data file

Genes (16): EYA1, MAFB, SIX5, COL2A1, HYAL2, VAX1, PHYH, GJA1, BMP2, SPRY1, FLNA, RPS26, CDON, TCOF1, NECTIN1, DICER1
Column: 8790531.f1.docx-0-ACSS2
Caption: Supplementary Table S1. Causative/potential causative genes related to NSCL/P  Click here for additional data file

Genes (16): CFAP57, SIX6, CYRIA, NOG, TFAP2A, PLEKHA5, MID1, BMP4, SPRY2, COLEC11, SLC32A1, FOXE1, GLI1, IRF6, SATB2, DLX4
Column: 8790531.f1.docx-0-AHDC1
Caption: Supplementary Table S1. Causative/potential causative genes related to NSCL/P  Click here for additional data file

Genes (16): TGFBR1, CFAP57, MMP16, FGF10, CREBBP, BMPR1B, KRT18, SUMO1, SCD5, PLEKHA7, CHD1, SLC32A1, FZD6, GLI2, DMGDH, NTN1
Column: 8790531.f1.docx-0-AMELX
Caption: Supplementary Table S1. Causative/potential causative genes related to NSCL/P  Click here for additional data file

Genes (13): CRISPLD2, OTX2, MSX1, CDC45, DUSP22, GLI3, TAF1B, PTCH1, SEMA3E, FGF8, WNT9B, CHD7, SMO
Column: 8790531.f1.docx-0-ARHGAP29
Caption: Supplementary Table S1. Causative/potential causative genes related to NSCL/P  Click here for additional data file

Paper: PMC7603555
